Paper: PMC5690393
Source: Rummagene, which extracts columns of genes from supplementary tables. Genes are given as human symbols even where the study used another organism, and not in the table's order.

Column: supp_fj.201700329R_Supplemental_Table1.docx-0-Gene_name
Caption: Supplemental Data
Genes (11): POLR1A, POLR1B, POLR1C, POLR1E, RPL13A, RPL32, RPS19, RPS5, TAF1A, TRIM24, UBTF
